Paper: PMC13680280
Gene lists read by software from the paper's tables and supplementary files (Rummagene). Names were converted to human gene symbols, whatever the organism studied; row order is not kept.

Column: 41598_2026_60851_MOESM2_ESM.docx-0-Marker
Genes (8): CCR10, CCR5, CCR6, CD14, CD19, CD38, CD4, CD8A
